Gene lists read by software from the paper's tables and supplementary files (Rummagene). Names were converted to human gene symbols, whatever the organism studied; row order is not kept.

Genes (7): CTLA4, EGFR, ERBB2, KDR, LRRC15, SEMA4C, VEGFA
Column: nihms-2032830.nxml-Table_5-Target

Paper: PMC11801376
